Paper: PMC11247192
Gene lists read by software from the paper's tables and supplementary files (Rummagene). Names were converted to human gene symbols, whatever the organism studied; row order is not kept.

Column: table_s4_ycae087.xlsx-Table_S4-Unnamed_8
Genes (14): GOT2, KLK15, MT-ND5, NDUFA12, NDUFA2, NDUFA9, NDUFAB1, NDUFS7, NDUFS8, NDUFV1, NDUFV2, PC, PDHB, UQCRC1

Column: table_s6_ycae087.xlsx-Table_S6-Unnamed_8
Genes (16): ACTR2, ACTR3, AMPH, ARPC2, ARPC3, ARPC5, CFL1, FLNA, PAK3, PXN, RAB5C, RAB7A, RAC1, WASHC3, WASL, XYLT2
